Paper: PMC3519617
Source: Rummagene, which extracts columns of genes from supplementary tables. Genes are given as human symbols even where the study used another organism, and not in the table's order.

Column: 1743-422X-9-226.nxml--Symbol; 1743-422X-9-226.pdf-2-Symbol
Caption: of HCV replication was observed, and compared gene expression to untreated replicon cells (Table **1**)  Determination of ATIII treatment effect on gene expression in the context of HCVBMP4CDKN1ACDKN2BCYP19A1FASNHSPB1HSP90AA2IL4RMMP10ODC1RBP1WISP1
Genes (11): FASN, CDKN2B, HSPB1, BMP4, CCN4, IL4R, CYP19A1, CDKN1A, ODC1, MMP10, RBP1
